Paper: PMC8139978
Source: Rummagene, which extracts columns of genes from supplementary tables. Genes are given as human symbols even where the study used another organism, and not in the table's order.

Column: 41467_2021_23320_MOESM2_ESM.xlsx-F_ES1-EPS-Unnamed_7
Caption: at comparable levels between xeno-free and feeder-cultured hEPS cells (Fig. 2e and Supplementary Data **1**)  Supplementary Data 1
Genes (717): KIF3B, MIPOL1, DDR2, PTPRG, LRBA, CSAD, ATP11B, SREBF1, MTA1, HNRNPD, FRMPD3, SNRNP200, SPON1, NSD3, BCL2L13, ACBD6, BAZ1A, CDH11, MED13, PDCD6IP, SGK1, ABHD14A, ATG9A, ANKS1B, MORC2, NEK4, AQR, SRRM2, ZNF638, TMEM132B, PPP6C, YTHDC1, EMC4, ADGRB3, PPP5C, USP15, HNRNPUL1, SUMF1, FUBP1, ATAD2B, DOCK1, EIF2S3B, RHOT1, CTNND2, TUB, PRTG, SLC35F3, SDF2, METTL8, PCDH9, ABCC9, MLLT10, MEI4, CTSS, HIF1AN, PDP1, TBPL1, SLC25A26, COPB1, NUP98, FGGY, LRFN2, NETO2, SLC9A9, UNC5D, FMN1, TAF5L, ROBO1, WDR33, FBXW7, SIAH1, SNAPC2, UBAP2L, CASD1, AKAP6, ZFHX3, PTPN2, ARB2A, PRKD1, UBE3C, CCSER1, FGF13, SEMA3C, EBF2, ZFPM2, RAD51B, PHTF1, ATP6V1H, HNRNPA3, SBF2, PDCD6, SEH1L, NFASC, SAFB, PAK6, TTN, CNST, EIF4G1, BABAM2, AFF2, RADX, SON, WTAP, TAS2R14, GPC6, SNTB2, ZNRF3, CSK, SMAD7, LGI1, TBX19, PTPRK, CRIM1, TPTE, E2F3, HERC3, DRD3, PRRC2C, NUTM2A, GRM1, CUL4A, UBE2V2, SLC2A13, MUC6, GTPBP4, PADI1, NFIB, AGBL1, AKAP7, PARD3B, NFAT5, ERC2, ADGRV1, UCKL1, CACNA1D, CIP2A, MAP4, TRMT6, CLOCK, SMC3, RHOA, PTPRM, KPNA2, SIPA1, NAA16, TMTC2, RIMS2, SUPT3H, MORN1, ITPR2, PARP6, NDC1, ANKFN1, LSAMP, NAPSA, CCDC88A, PITPNC1, OR5M1, TSC2, CYTH2, SUN2, MAML2, DYNC1I1, RAD54L, C8A, TPTE2, CLTC, MPC2, WDR1, TNRC6B, CRYAB, XRN2, ZBTB2, PMS1, ITGB4, GRIP1, PRICKLE2, EIF2AK4, RUSC2, TBC1D17, SIRAL1, NVL, RNF130, NHS, PTPN14, VPS35, CDIN1, CYP4Z1, CREB5, PRDM4, TMEM218, MOB1A, DPH6, WDFY3, PPCS, TESK2, CD22, CNTRL, GNL3, DENND4B, PLAG1, ENTREP2, CREB3, EXOC6B, MAGI3, NUP160, GJC1, OGT, NAALADL2, ARL8B, DNAJC18, FAT3, IPO13, FAM184A, EFNB2, COPS7A, DYNC2I1, PAK1IP1, DACH1, ESRRG, TNR, PDE4B, NTNG1, VDR, POLR1D, VPS16, AKNAD1, MYO1B, HNRNPR, PDZRN4, CTNND1, NONO, DERL1, FN1, TLE1, PUM2, ACLY, CYP7B1, RRM2B, EPS15, TENM3, WDPCP, KPNB1, NR4A1, ARF6, RAB40C, DDX5, ARMH4, TRPC4AP, UBE2K, OSBPL9, METTL4, PDE3A, TTLL9, TENM4, AASDH, ETS1, ZBTB10, PPIP5K2, ADRM1, CPED1, AHSA1, CTBP1, TNPO1, PLEKHG3, SNX13, ANK3, SINHCAF, CDC42, MED13L, TM7SF2, HBEGF, OSBPL8, DOCK3, OTULINL, CALR, CBLL1, CCNT2, FCER1A, DPCD, KLHDC8A, FIGN, DYRK1A, EDRF1, YWHAQ, TOGARAM1, DYSF, TSC22D3, HNRNPA2B1, NRP2, THRAP3, C9orf78, IFT46, RXRB, SNRPN, CACNA1C, ARSB, SAV1, ULK4, CNTNAP3B, GALNT7, SMG6, ZZEF1, STMN1, EML1, DXO, ZNF385B, NCOR1, PNMA3, MEIS1, NCAPD2, CFL2, WDR43, PDS5A, KYNU, SCFD2, PIK3C2G, SLC38A2, SYNPO2, DLG1, CTSA, MUC20, MRTFB, PRAMEF4, STRBP, LIN52, CYC1, PAK1, MBNL2, YWHAG, BPNT2, RELN, NABP1, NAV2, CACHD1, LRIG2, RERE, MCCC1, LPP, KLHL7, COL1A2, COL24A1, LAMB2, ARIH1, SLC12A5, DDX52, SLIT3, INTS10, FOCAD, KLHDC3, GLO1, ROCK2, MLEC, ELF5, DCLK2, ABTB2, VRK2, C5orf22, SLC25A13, HNRNPM, USP17L22, BAZ2B, KCNJ12, OR12D2, CCDC171, SRSF5, NUCB2, COPS4, FHIT, CD83, MYH10, SELENOO, COL4A3, SLC4A10, DPYD, GPD2, THBS1, YTHDF3, RPF1, SLC22A2, RPL15, MTF2, ADK, PDE4DIP, TPX2, RNF150, GABRB2, ARL15, ADAMTS7, ZFP36L1, BLTP1, RAB2A, CLNS1A, NBPF1, DMXL1, GFPT1, MET, ASXL3, ZNF717, KIAA0232, LIN54, GPR155, TNIK, SLC25A25, TBC1D19, NKTR, BHLHE40, AP1G2, RBM33, NR2F2, USH2A, DNAJB11, DRAXIN, PTPRU, C10orf71, SNX4, HEBP2, NBPF10, AMMECR1L, RBKS, ESF1, RAPGEF4, FEZF1, CERT1, PLCB4, AFTPH, TAOK2, ITGA6, SP9, CHD4, PABPC3, TRPC6, PLXNA4, IL1RAPL1, TUT4, MTDH, ESR1, INPP4A, DTWD2, TST, RNF115, MATN2, RFX7, FRMD6, SERPINA1, DACH2, HMGB3, NEO1, GCC2, PIAS1, SETX, DNAH7, GIT2, FRMPD4, CCDC148, IQCH, KAT6B, PHF20L1, RBMS3, TUBB4B, NR3C2, PXDNL, FNDC3A, PABPC1, UPK3B, APEH, ARHGEF12, SLC35F1, RSRC1, HIVEP2, PBX3, POTEJ, MYOF, ADCY5, MIB1, STAU2, TANC2, OPCML, BCL11A, AHNAK, ZNF438, HNRNPU, SPTBN1, KLHDC2, MPHOSPH8, COL21A1, NELL1, PTPRT, ADAM19, SLC22A3, CDK6, GID4, NPEPPS, ENOX2, FLT4, UPF2, ATP9B, KIF4B, FBXO16, PLXDC2, SCAPER, TNIP3, GALNTL6, GPBP1, PREX1, BRINP1, KCNJ3, CDH18, P4HB, TMSB10, KLF7, AP3B1, DDX50, COMMD10, ZNF521, ZEB2, ZNF143, TOX2, LIN7A, TPK1, EHMT1, PDE11A, TENM2, MCOLN3, ASCC1, WDR25, ATG14, FSTL4, CDH12, RELCH, HUWE1, PRPSAP2, CDC27, TMOD2, DENND1A, POLR2G, EPHA6, GPC5, ZSWIM8, EXOC4, NUP153, IFT172, MUS81, SCARB2, MAPKAP1, HMGB2, RANBP2, TRIO, KCNH8, IMMP2L, KCNH5, NLK, CKMT1B, NEUROD6, NLGN1, LAMC3, ADGRF4, CASK, USP48, TM9SF4, ATF2, DSCAML1, KMT2C, ALK, SLC44A2, ADAMTS9, GLI3, TRA2B, GLCCI1, DIP2C, HMGXB3, SH3RF1, RALGAPA2, MSI2, SIGMAR1, NCAPD3, FAM120A, SLC13A1, RABGAP1L, FTCDNL1, GPATCH8, MRPS9, PRDM16, ANKRD28, ARHGAP15, FNDC7, SAMD12, LCOR, TRIM13, SMARCA5, HECTD4, PAF1, FGF14, ASAP3, H2AC25, HSP90B1, CCT2, PRAMEF2, PRKDC, STAT1, CADM1, DNER, GRIA1, SYNJ1, PAPSS1, GALNT17, HNRNPAB, DTNBP1, NBPF15, SND1, BTRC, ABCC4, RALA, CAMKMT, FAM120B, GRIK3, FEZF2, GMDS, LLGL1, NRXN3, FRG1, TIAM1, NT5C3B, CLSTN2, ACAP3, SETD5, SELENOI, MINK1, RNF217, RPL22L1, PKD1, RFX3, PRIM2, BNC2, RIOK3, ANKRD17, MT-ND4, TNRC6A, IGIP, TM9SF3, TRRAP, UBR5, USP16, HLA-E, ADCY8, TLN2, TSC22D2, IMMP1L, CCNI, GDI1, ZC3H12B, TUBA1A, FAF1, EML5, DHX29, PTDSS1, ATG4A, PBX1, PKNOX2, NOL4L, NCOA5, ZNF281, P2RX3, MYO7A, XPO7, CLIC6, FAF2, PCCA, NAT10, SLC16A7, ANAPC4, S100A7, FLOT2, RPS6KA6, ZNF609, HOXD3, DENND4C, NOL10, ANKRD36, BCL11B, IMPG1, CD36, PPARGC1A, PPFIA2, TAF3, KAT6A, PLRG1, NUDT18, MAGI2, RAB14, COG1, VSNL1, PREX2, BAG6, GAGE12J, MSRA, PSIP1, SLC25A21, DOCK2, TMC5, PCF11, CFAP43, SF3B1, RPS6KC1, ERI3, TNFAIP3, GLUD2, TRAPPC8, BCKDHB, CSMD1, DDX17, CRYBB1, MCTP1, FBXO33, CFAP299, NPAS3, GPR158

Column: 41467_2021_23320_MOESM2_ESM.xlsx-F_ES1-EPS-Unnamed_8
Caption: at comparable levels between xeno-free and feeder-cultured hEPS cells (Fig. 2e and Supplementary Data **1**)  Supplementary Data 1
Genes (707): BAG6, GFPT1, SON, C5orf22, ARHGEF12, RFX3, FN1, CLIC6, PDCD6IP, NTNG1, CCDC171, KCNH5, FAM184A, NUCB2, ROCK2, CREB3, RUSC2, MYOF, WDR1, DLG1, MAGI2, CCSER1, AASDH, TUBB4B, HUWE1, PPP6C, ZNF281, ATAD2B, SNTB2, NVL, SH3RF1, TNFAIP3, PLXDC2, ADAMTS7, LIN7A, THRAP3, LAMC3, PKD1, PALS2, RAB40C, CSMD1, EDRF1, SMARCA5, EPHA6, TPK1, CDH18, MOB1A, DDX17, EBF2, TUBA1A, COL24A1, RNF150, ARSB, KLHDC2, DIP2C, RAB2A, BAZ2B, FAM237A, RSRC1, RNF130, UBE2K, CRYAB, RIOK3, TUB, PHF20L1, ZEB2, PREX2, ZNF143, TIAM1, TNPO1, FOCAD, SLC25A13, PCF11, OTULINL, SUN2, MBNL2, LLGL1, HNRNPM, EMC4, FNDC7, COL1A2, AFF2, BCL11A, YTHDC1, DTWD2, FCER1A, VRK2, ARB2A, TMSB10, FUBP1, LIN52, ROBO1, GRIA1, GPD2, TENM4, NAALADL2, MUS81, PDE4B, ENTREP2, PXDNL, ASAP3, SNX4, IMMP2L, SUPT3H, DTNBP1, NFASC, CLOCK, BLTP1, HSP90B1, UPF2, FBXO16, MIPOL1, CLSTN2, SNRNP200, SLC25A21, C10orf71, GALNT17, GPR155, SLC38A2, THBS1, DNER, CALR, CUL4A, KIAA0232, NABP1, CTBP1, EIF2S3B, ITPR2, ASXL3, ALK, LIN54, SETD5, RBMS3, ITGA6, ADCY5, CD36, OPCML, MUC6, KPNA2, PPP5C, CDIN1, DPH6, ATP11B, COL4A3, CNTNAP3B, CRYBB1, ZNF438, CYP4Z1, FRMPD4, ANKRD28, GPC5, KLHL7, UBE2V2, SGK1, SLC16A7, ARL8B, DCLK2, PRDM16, ZNRF3, ZFHX3, DENND1A, HECTD4, PDS5A, PCDH9, PRKD1, CDC27, TESK2, ARIH1, PPIP5K2, LGI1, RAB14, FRMPD3, IPO13, TRPC4AP, ABCC9, MEI4, SETX, RBKS, ACAP3, RERE, AKAP6, ZZEF1, IL1RAPL1, HMGB3, ZSWIM8, AP1G2, BTRC, HNRNPA3, RAPGEF4, GRIP1, TNR, ZBTB10, AHSA1, PAPSS1, CTNND2, SNX13, CTNND1, GPATCH8, KAT14, PLXNA4, SAMD12, EHMT1, FLOT2, DSCAML1, IGIP, BHLHE40, RPS6KA6, ZNF717, ANKRD17, GDI1, NBPF1, NUTM2A, P4HB, PTPN14, PTPRG, DDX5, WDR25, HNRNPU, TNRC6B, GPC6, UCKL1, MYO7A, COPS4, MRPS9, CAMKMT, CSAD, TSC22D3, RAD51B, GRM1, PTPRK, AQR, CFL2, ATG4A, PRKDC, ASCC1, GTPBP4, PABPC1, ANAPC4, DNAJB11, METTL4, PDE4DIP, USP16, GALNT7, MSI2, RRM2B, MAPKAP1, PAK1, ESRRG, OSBPL8, CDC42, EFNB2, POLR1D, DDR2, PDE11A, CERT1, CDH12, FEZF2, SLIT3, NAA16, ELF5, RADX, DHX29, ARF6, FGF14, AP3B1, SIGMAR1, CLTC, TMEM132B, CIP2A, IFT46, MORN1, BCL2L13, PRRC2C, LRBA, ADAM19, SLC2A13, MLEC, SIAH1, MED13L, BNC2, STRBP, TM9SF3, GID4, TNRC6A, PDZRN4, ZNF609, BAZ1A, POTEJ, ZC3H12B, MRTFB, KLHDC3, NDC1, ZFP36L1, KIF3B, KAT6A, SLC13A1, COG1, CRIM1, CCDC148, TM9SF4, MEIS1, CDK6, PLEKHG3, MINK1, NCAPD3, TBC1D17, AKNAD1, MYO1B, CNST, PPCS, PRTG, MCTP1, NCOA5, DOCK2, TUT4, USP48, OGT, CCNI, USP17L22, SPTBN1, EIF2AK4, CCDC88A, CYC1, NKTR, ABHD14A, MPC2, SCAPER, KAT6B, CACHD1, ADGRF4, TRA2B, PITPNC1, NHS, PMS1, RHOT1, SLC35F3, SLC44A2, KIF4B, FRG1, GPR158, TPTE2, HLA-E, CSK, TRIO, SELENOO, TNIK, NOL4L, TSC22D2, PSIP1, NEK4, GMDS, BABAM2, PBX3, DYNC1I1, UBE3C, RELCH, CASD1, ADGRB3, PTPN2, ATF2, RANBP2, NR4A1, MIB1, NFAT5, YWHAQ, TAF5L, ATG9A, NLK, SLC35F1, SLC22A2, CDH11, LSAMP, ZNF638, SLC12A5, BCL11B, PHTF1, NEO1, VPS35, PLAG1, FSTL4, PIK3C2G, OR5M1, SRRM2, ESR1, RFX7, SLC9A9, SUMF1, EML5, DXO, USP15, SRSF5, SEH1L, ENOX2, HNRNPAB, STAU2, UBAP2L, SYNPO2, SAV1, RXRB, E2F3, CHD4, FGF13, SERPINA1, CLNS1A, CBLL1, SBF2, PUM2, ANKS1B, TAF3, DYNC2I1, HEBP2, PBX1, MTA1, SCARB2, GLO1, KCNJ12, CTSA, TBC1D19, PARP6, CTSS, FBXO33, TAOK2, SYNJ1, NUP153, PTPRM, EIF4G1, XPO7, AKAP7, DMXL1, DYSF, BRINP1, NPEPPS, PPARGC1A, GLI3, STAT1, LAMB2, TMEM218, ADGRV1, RIMS2, NUP160, SP9, RPS6KC1, VSNL1, CPED1, NEUROD6, MET, DERL1, CADM1, CFAP43, NRP2, RALA, C8A, PRDM4, PTDSS1, SMG6, TRPC6, GABRB2, TENM3, HMGB2, DOCK3, GPBP1, POLR2G, EXOC4, PDE3A, TRAPPC8, MLLT10, MCOLN3, FHIT, AHNAK, PPFIA2, NOL10, FAT3, PDP1, NCAPD2, NR3C2, BCKDHB, ADRM1, TTN, RAD54L, ANK3, MCCC1, COPB1, FAF2, MAP4, MPHOSPH8, SLC4A10, ABCC4, NSD3, RALGAPA2, SNAPC2, NFIB, CFAP299, CACNA1D, EPS15, ABTB2, PADI1, TLN2, ESF1, UPK3B, GAGE12J, ZBTB2, RABGAP1L, PNMA3, NETO2, ARMH4, DDX50, DYRK1A, MARCHF6, KLF7, KMT2C, RPF1, SLC25A25, WDR43, SLC25A26, PKNOX2, ULK4, PCCA, ADAMTS9, SAFB, ZNF521, TMOD2, OSBPL9, COMMD10, HBEGF, ADCY8, WDPCP, HNRNPR, MTDH, RHOA, KYNU, XRN2, GLUD2, CKMT1B, PARD3B, DPCD, STMN1, PRICKLE2, DNAH7, FBXW7, ZFPM2, FIGN, METTL8, CREB5, HNRNPA2B1, DENND4B, ZNF385B, EML1, ETS1, LCOR, TTLL9, HIVEP2, ERI3, PREX1, CCT2, GLCCI1, DRD3, PAF1, FTCDNL1, PRAMEF2, UBR5, DNAJC18, CYTH2, ANKRD36, IMPG1, TOGARAM1, NONO, KCNJ3, COL21A1, ITGB4, NUP98, LRIG2, LPP, SREBF1, VDR, FAM120A, PAK1IP1, CACNA1C, SELENOI, YWHAG, BPNT2, IFT172, DOCK1, KLHDC8A, MUC20, TBX19, ATG14, SIPA1, HOXD3, ARL15, FLT4, KPNB1, INTS10, PABPC3, USH2A, NLGN1, INPP4A, PTPRU, PDCD6, MATN2, NAT10, NT5C3B, MSRA, NR2F2, UNC5D, TENM2, TMC5, GJC1, SND1, NAPSA, TOX2, ARHGAP15, LRFN2, SNRPN, TBPL1, TANC2, YTHDF3, CD83, SDF2, MYH10, AFTPH, PLCB4, TPX2, CASK, HNRNPUL1, CD22, SMAD7, RBM33, RNF217, RPL15, FAM120B, FRMD6, CCNT2, S100A7, P2RX3, PLRG1, NRXN3, APEH, DRAXIN, HNRNPD, SIRAL1, NCOR1, NPAS3, ADK, TRMT6, CNTRL, MAGI3, TM7SF2, FGGY, DENND4C, MED13, TLE1, HERC3, ATP9B, FNDC3A, PRIM2, ACLY, GCC2, H2AC25, WDR33, SF3B1, KCNH8, RELN, MORC2, EXOC6B, CYP7B1, FMN1, NELL1, FAF1, MAML2, SEMA3C, PRAMEF4, WTAP, ANKFN1, TRRAP, HIF1AN, TST, SCFD2, GALNTL6, DACH2, PTPRT, TNIP3, SINHCAF, ATP6V1H, GNL3, FEZF1, GRIK3, SLC22A3, WDFY3, VPS16, NAV2, AMMECR1L, MTF2, GIT2, RPL22L1, IQCH, HMGXB3, DPYD, ERC2, SMC3, IMMP1L, COPS7A, C9orf78, PIAS1, TSC2, TRIM13, TMTC2, PRPSAP2

Column: 41467_2021_23320_MOESM2_ESM.xlsx-F_H1-EPS-Unnamed_7
Caption: at comparable levels between xeno-free and feeder-cultured hEPS cells (Fig. 2e and Supplementary Data **1**)  Supplementary Data 1
Genes (268): TRPM3, ROCK2, MAP4K3, DNAJC13, STXBP3, CTNNB1, RNF20, STXBP5, PCSK5, COPS4, AFF4, LPA, NOTCH2, ASH1L, PRPF38B, CHD1, ODC1, KCNH5, UCP2, LRMDA, COL28A1, ABCB5, NCKAP5, SURF4, MYO1B, HNRNPH3, KCNQ1, PXDNL, PCLO, DAXX, SEC61A1, ILF3, ATP11A, MDGA2, SRGAP2B, TANC1, KCNJ12, SPPL2B, ZNF160, ZNF283, KMT2C, OGFRL1, CCDC91, GFPT1, ARHGAP10, BBS9, TTC34, ABCB4, UBE2E3, GOLGA8A, CUL3, CMPK1, GSDME, WASHC2C, NBPF3, SLA, CD96, BTG2, CHD9, HERC4, MTF2, ATG5, GSK3B, TRABD2A, MACROD2, LATS2, KLHDC2, MEI4, SAMD3, KIF21B, EIF3A, HEATR4, KIDINS220, GPC6, PIK3C2G, NSD3, MCU, DICER1, KHDRBS2, MYT1L, ENTREP1, HDLBP, ZCCHC7, PRKAR2B, AUP1, TRAK2, SLIT3, L3MBTL2, NFKB1, GRM3, ADK, WDR72, ZNF888, CNTNAP3B, FOXJ3, ARHGAP22, TDRKH, RPA3, CCDC171, TAP1, ZBTB44, NMNAT3, RANBP17, ERC2, DYNC2H1, PHF14, KCNAB1, KCNJ6, CSDE1, CC2D2A, GNB2, LEMD3, TRPC4AP, NCAPG, KANSL1L, BAZ2B, HAUS3, CKAP5, HLA-DRB1, XRN1, CBX1, RNLS, SNX7, CNOT6L, RSBN1, HERPUD2, CACNA1B, COL9A2, PDE3A, MAP3K2, EPHX4, B4GALT1, RPS6KA2, IREB2, GRM7, U2AF1, CZIB, ADAMTS3, HCN1, TINAG, CEP170, MBD2, ARFIP1, INTS10, NBPF1, CHST9, RC3H2, ADGRB3, WDR37, ORC5, NPSR1, WAPL, DLG2, NCKAP1L, MYL12B, SLC9A8, MAPK1, SEC11C, RBM45, WDR27, ITGA9, THEMIS, GLUL, CFHR4, NLGN1, KCNT2, PARD3, TAF4B, CACNA2D3, TTN, RBL1, LDAH, HYDIN, PDSS2, EYA3, PDGFC, SCAPER, ZDHHC11, FRG1, CLHC1, ROBO2, SCFD2, SLC10A7, VTI1A, NAF1, PHLPP1, GLIS3, WDR53, SRGAP1, NXPH1, FASLG, MEF2C, PPP1R18, ALPK1, FYCO1, PCBP1, COL11A1, NIBAN2, SKA3, RTN4RL1, RHEB, AARS1, PARVB, TRPM7, C2CD2, LCP1, DNAJC2, FUT8, B4GALNT3, SYT14, KRTAP9-3, CPA6, SLC2A13, LMO1, LPIN2, RBM27, SDHD, CNTN1, STK39, UBL7, ACTR1B, ACIN1, EIF4G2, GABRB3, RUMY1, FANK1, PDE4DIP, ITPR2, PIP5K1B, SND1, TMEM266, EVA1C, THEM5, IGF2BP3, CEP120, PRAMEF11, VPS53, SIK3, PPP6C, PUS7, MSH3, TXNDC16, LRRC37A3, RIMS1, BLTP2, ADAMTSL1, CR1, AHCYL1, ATP11B, VPS13B, UGGT1, ETV6, GRIK2, GABBR1, PRIM2, ANKRD36, TM9SF2, DEPDC5, PRKAR2A, NBPF10, MAP2K3, NT5DC1, SPATA6, AHNAK, RASGRF2, SEC62, TNRC6B, DOCK8

Column: 41467_2021_23320_MOESM2_ESM.xlsx-F_H1-EPS-Unnamed_8
Caption: at comparable levels between xeno-free and feeder-cultured hEPS cells (Fig. 2e and Supplementary Data **1**)  Supplementary Data 1
Genes (269): COL11A1, AUP1, ARHGAP10, RBM27, BBS9, B4GALT1, PCLO, NIBAN2, CHD9, SEC62, IGF2BP3, ETV6, CMPK1, THEM5, TTN, ZBTB44, ADAMTSL1, SAMD3, LCP1, KMT2C, NAF1, MAP4K3, STK39, MEF2C, SPPL2B, TM9SF2, LRMDA, PHF14, PRPF38B, TRABD2A, B4GALNT3, KCNQ1, COL28A1, CR1, ABCB4, ADGRB3, SEC61A1, KIDINS220, BLTP2, VPS53, ARFIP1, PPP1R18, COL9A2, HAUS3, TMEM266, HERC4, PIP5K1B, CSDE1, GNB2, CNTNAP3B, RSBN1, NPSR1, RNLS, PCBP1, AFF4, ZCCHC7, SLC10A7, NLGN1, MTF2, CLHC1, KLHDC2, IREB2, COPS4, UCP2, SCFD2, DYNC2H1, SKA3, MCU, MYT1L, LMO1, GABRB3, PDE4DIP, CZIB, GRM7, CTNNB1, MAP2K3, DEPDC5, CHD1, EPHX4, PIK3C2G, WASHC2C, VTI1A, CACNA2D3, XRN1, HNRNPH3, RPA3, HCN1, FYCO1, HYDIN, STXBP5, DNAJC13, SLA, ZDHHC11, PARVB, WDR27, U2AF1, LRRC37A3, SND1, TAP1, CKAP5, BAZ2B, ADAMTS3, DAXX, DNAJC2, AARS1, PHLPP1, SLC9A8, ROBO2, CBX1, RUMY1, WDR53, SPDYE5, PRKAR2A, CHST9, GABBR1, SURF4, PDSS2, MARCHF6, GSDME, UBE2E3, HDLBP, PCSK5, CD96, ALPK1, FOXJ3, KCNAB1, ARHGAP22, DOCK8, ACIN1, AHCYL1, RC3H2, TAF4B, UBL7, HEATR4, FASLG, LDAH, FUT8, OGFRL1, EIF3A, TRAK2, FRG1, ERC2, HERPUD2, GRIK2, RTN4RL1, MACROD2, TTC34, CACNA1B, ITGA9, TRPM7, ZNF283, ODC1, PDE3A, SEC11C, GPC6, BTG2, SRGAP1, KRTAP9-3, VPS13B, PUS7, SEPTIN7, LATS2, WDR37, RBM45, NBPF1, WAPL, SCAPER, NOTCH2, ABCB5, RHEB, CNOT6L, ILF3, PRIM2, PARD3, KCNH5, GFPT1, GLIS3, ORC5, RIMS1, ASH1L, ENTREP1, NSD3, GSK3B, MSH3, KCNJ6, CCDC91, RNF20, ANKRD36, ZNF888, KIF21B, LPIN2, CC2D2A, SNX7, RASGRF2, SPATA6, TDRKH, GRM3, MAP3K2, RBL1, ZNF160, KANSL1L, UGGT1, EVA1C, TNRC6B, HLA-DRB1, NXPH1, TANC1, CFHR4, LPA, EIF4G2, LINC02798, PXDNL, SYT14, GOLGA8A, NCAPG, ADK, NMNAT3, DLG2, NCKAP5, NFKB1, STXBP3, PDGFC, NT5DC1, WDR72, CCDC171, TRPC4AP, DICER1, EYA3, SIK3, KCNT2, TXNDC16, TINAG, MAPK1, MDGA2, PRKAR2B, GLUL, ATG5, C2CD2, MBD2, FANK1, KCNJ12, ACTR1B, INTS10, MYO1B, MYL12B, RANBP17, SRGAP2B, CPA6, ATP11A, CNTN1, CEP120, CEP170, ITPR2, LEMD3, TRPM3, PPP6C, ATP11B, NCKAP1L, L3MBTL2, ROCK2, AHNAK, MEI4, RPS6KA2, CUL3, SLIT3, KHDRBS2, SLC2A13, NBPF3, THEMIS

Column: 41467_2021_23320_MOESM2_ESM.xlsx-XF_iPS-EPS-Unnamed_7
Caption: at comparable levels between xeno-free and feeder-cultured hEPS cells (Fig. 2e and Supplementary Data **1**)  Supplementary Data 1
Genes (253): SGMS1, TMEM248, ACADS, AQP1, UNC5D, ADAMTS16, BTBD9, GSK3B, HIPK1, GPC5, SPATA17, ZFAND5, STK39, UBXN2A, PCDH9, DMTN, THBS1, MRPS31, KCNIP4, CPQ, PTRH2, YTHDF3, SRPRA, FRG1, TNRC6B, GBP7, INTS6, SLCO1C1, FLVCR2, IQUB, OLA1, SORBS2, CCDC30, RGS14, KIF3A, TM9SF4, PRKAG2, CLASP2, KLHL22, SEC31A, FTH1, IMMP2L, OR2L13, UBE2V2, SERPINB8, GIT1, WDR70, CNN3, PPP2R2B, SEC63, RGS20, CDH2, DPT, DPH6, BMPER, PRRC2B, RRM1, CBL, TTC13, CSPP1, VPS39, CAT, GJA1, ADAMTS7, HMGCL, PTBP2, ANKRD30A, LRFN5, ACSL1, GLUD1, VPS26A, RAD21, DLG2, FANK1, SCFD2, AHRR, ARHGAP11B, CARMIL1, AP3B1, IP6K1, AASDH, ABCF2, RHEB, NOTCH2, SOX6, GPN1, FAM110B, GGT1, ANKRD55, ALG6, ZZZ3, ARHGAP35, TRPM7, ASXL1, ZNF782, UBR3, SMCHD1, VAC14, PREX2, CHIC2, OXR1, CEP350, PJA2, ZNF106, UBR5, JUN, DGKI, IK, DNAJC13, ADGRB3, LONP2, H1-0, PALS1, COL22A1, FAM185A, TPR, TIE1, KNDC1, SNX4, NCAM2, DNAJC7, GPR176, PHF2, ITGA9, DIAPH1, SLC30A1, TENM4, MCMBP, NR6A1, KMT2C, RAB40B, INO80D, NIFK, TMEM87B, PRIM2, CSDE1, CERS2, SNRNP200, MED20, SYNDIG1L, MARK3, ANKRD36, SRGAP2B, SLC14A2, PRKN, TTC3, ATXN1L, KIAA1549, EPHA3, ZNF569, HM13, GATB, MAP3K5, SLC3A2, UBE2B, ATP1A1, NIPBL, RBM39, CYRIB, ZFR, APBB1IP, PDE3A, CDC40, TPPP, IGFBP7, GATA4, TJP1, SLC25A46, ELMO1, AKR7L, EDEM1, CEP112, GLG1, PTPRK, DNAJC2, SLC6A3, SMG1, SCN3A, SAMD4A, MEI4, CNTNAP2, POPDC2, SPIDR, AP3M1, TMED8, KCNMA1, HP1BP3, ILRUN, LRRIQ3, GPC6, NDNF, PGM2L1, SUN3, OTOP1, CCNT2, SLC25A21, MEF2A, LARS2, IWS1, DYNC2I1, PXK, CLTC, THSD7B, AMBRA1, GPHN, MAGI1, SYK, POLQ, SMARCE1, USP6NL, TRPM3, KIF24, DHX36, TTLL5, ITSN2, LCP1, GRIP1, KRABD5, KIDINS220, S100Z, EIF4A1, ROBO1, IFT172, ZFAND3, NRBP1, MSRA, BANK1, CNTN4, XKR6, CENPK, PAXBP1, PLAAT3, PLCXD3, ST6GALNAC3, TBX20, SUPT16H, APLP2, ALDH3B1, NISCH, TTC34, ZDHHC11, DDX17, TACC2, MTF2, ZNG1B, PLEKHO1, RALGPS1, GABRG3, ATAD5, OSER1, CCAR1, MTR, KDM1A

Column: 41467_2021_23320_MOESM2_ESM.xlsx-XF_iPS-EPS-Unnamed_8
Caption: at comparable levels between xeno-free and feeder-cultured hEPS cells (Fig. 2e and Supplementary Data **1**)  Supplementary Data 1
Genes (251): DPH6, GIT1, SMARCE1, IP6K1, FAM185A, GSK3B, SEC63, IGFBP7, H1-0, JUN, FAM110B, ATAD5, CYRIB, KIF24, RRM1, CDC40, PHF2, ALG6, TMEM248, GPN1, LRRIQ3, LARS2, SLC30A1, CNN3, MTF2, HIPK1, KCNMA1, ARHGAP35, FLVCR2, DNAJC2, KIDINS220, LRFN5, GLUD1, CARMIL1, CNTN4, SLC14A2, PALS1, TM9SF4, MARK3, PTPRK, OXR1, FRG1, BTBD9, VAC14, RAD21, CCNT2, RBM39, S100Z, AASDH, KRABD5, CLTC, SNRNP200, EIF4A1, MEF2A, CSPP1, THSD7B, GPC5, SMG1, CAT, ITGA9, TJP1, ANKRD55, NR6A1, SCN3A, DNAJC13, PDE3A, SRGAP2B, NRBP1, HM13, MCMBP, PGM2L1, POPDC2, COL22A1, OR2L13, MAP3K5, SPIDR, ZNF106, ADGRB3, SEC31A, AP3B1, OTOP1, MSRA, MAGI1, TTLL5, USP6NL, APBB1IP, NIPBL, PPP2R2B, HMGCL, FTH1, ALDH3B1, MRPS31, BMPER, KMT2C, ATP1A1, ZFR, ANKRD30A, NCAM2, TMED8, INO80D, UBE2B, DYNC2I1, THBS1, TACC2, KCNIP4, SORBS2, AQP1, PCDH9, TIE1, NOTCH2, KLHL22, ATXN1L, INTS6, GLG1, TRPM3, CCAR1, BANK1, RAB40B, SLC6A3, SNX4, DLG2, TRPM7, EDEM1, MED20, GGT1, CPQ, DMTN, IK, PLEKHO1, GJA1, UBXN2A, UNC5D, SOX6, ACSL1, SPATA17, PLCXD3, RHEB, LONP2, TPPP, LCP1, TTC3, TMEM87B, DDX17, PTBP2, IFT172, SMCHD1, ANKRD36, GBP7, CBL, ELMO1, KDM1A, CENPK, CCDC30, PJA2, KIF3A, UBE2V2, DIAPH1, NIFK, DHX36, PXK, ITSN2, TPR, ZNF782, CEP350, SUN3, ACADS, CSDE1, SAMD4A, XKR6, VPS39, SERPINB8, ASXL1, PREX2, ZFAND3, GATB, ILRUN, AKR7L, ADAMTS16, CNTNAP2, PRKN, PTRH2, KIAA1549, TTC13, HP1BP3, DGKI, RALGPS1, PRKAG2, SUPT16H, AHRR, CERS2, SYNDIG1L, APLP2, MTR, STK39, EPHA3, ZNF569, ABCF2, IMMP2L, PAXBP1, GPC6, ZZZ3, OLA1, NDNF, ZDHHC11, ROBO1, PLAAT3, TBX20, ZFAND5, SLC3A2, SRPRA, POLQ, GRIP1, RGS14, ST6GALNAC3, CEP112, TENM4, GATA4, ZNG1B, TTC34, UBR5, SLC25A46, SLCO1C1, SCFD2, NISCH, MEI4, OSER1, CLASP2, CHIC2, VPS26A, FANK1, UBR3, PRIM2, ADAMTS7, GPR176, AP3M1, SLC25A21, KNDC1, YTHDF3, RGS20, TNRC6B, SGMS1, AMBRA1, DPT, GPHN, IQUB, SYK, DNAJC7, IWS1, WDR70, GABRG3, CDH2

Column: 41467_2021_23320_MOESM2_ESM.xlsx-XF_H1-EPS-Unnamed_7
Caption: at comparable levels between xeno-free and feeder-cultured hEPS cells (Fig. 2e and Supplementary Data **1**)  Supplementary Data 1
Genes (229): TSPEAR, MAP2K3, HNRNPH3, GLI2, FER1L6, CSPG4, KCNJ12, FBXO40, CIZ1, THSD7B, MAP3K13, SDK2, PAMR1, BAGE5, RPL8, DEFB104B, CGB7, FANK1, BAIAP2, UBA52, SLC25A21, CFAP298, LILRA6, ITPK1, CT45A5, MAN1B1, CALR, ARPC1B, CNOT4, SEC24B, ADAM12, ZNF717, SPMIP2, PCOLCE2, CAV1, GPR161, TRHDE, COL6A3, TMIE, C1orf141, CLCN1, FLG2, ANPEP, PTK2B, CNN2, CSNK1A1L, TIAM2, PRKN, COL1A2, CATSPER3, ZNF100, ERVW-1, RPL18, CAGE1, OSTM1, ADGRB3, COL5A2, PDPR, SLC9A9, PTPRD, CTNNA2, HLA-DRB1, CES1, ABCC8, TPM2, RPS14, CEL, RARB, SMARCC1, GPX4, ZNF808, AUTS2, SRGAP2B, IFITM3, ZNF595, NBPF10, KMT2C, OXR1, CLU, ANTXRL, NUP93, C8orf34, CDH4, GABRA2, RPL35A, ROBO2, RALGAPB, WDPCP, OR2T7, GMEB2, KDM3B, ARV1, SERPINE2, KIF13B, SMOC1, PTPRG, RAB5B, SCFD2, FOXN4, MYL6, SGMS1, HDLBP, CAMTA1, LTBP1, MIER2, VIM, ABCB5, FN1, NBEAL1, IGFBP4, NBPF1, ZDHHC11B, LRRC7, ITGBL1, SMPD3, MSI2, SIGLEC7, TBC1D16, KCNIP4, XAB2, OCLN, C1R, PRIM2, BOD1, KCND2, TKT, FKBP10, PHF14, LOX, RALGPS1, LMNA, PRLR, PDE4DIP, SHLD2, ZNG1A, NUDCD3, GRK3, SH3BGRL3, RPH3AL, TOX2, METTL4, NOTCH2, CD48, NRG3, NBPF12, ZNF264, TBX20, SPRN, YPEL1, NUCB1, IFI27L2, GAS6, GSN, PRAMEF11, MBD3L3, CCN1, RPSA2, TRIM36, KLHL32, NAV3, CD63, P4HB, DNAJC3, ERI3, FAM185A, ZYG11B, MCF2L2, COLQ, FRY, AEBP1, NTN4, CNGB1, ZDHHC11, ATF2, NFIA, CR1L, CUX1, PRAMEF4, SOD2, AK9, PYGB, SCMH1, SERPINB1, ENO1, ARB2A, GNA12, SNAP29, TTC34, CEP350, OCA2, EPHA6, SND1, NDUFS8, POLR2C, BMP8A, AUP1, DDIT4, SLC35A3, KLKB1, STRC, LRSAM1, CD151, CCDC126, PSME4, GTF2A1, SLC2A10, ARHGEF3, FSTL1, AOX1, SERPINE1, TENM2, TMBIM6, THEMIS2, DTNB, RBFOX2, SNTG1, GPI, ANKRD36, COL1A1, TNC, NELL2, OXCT2, MAD1L1, LHFPL3, CCDC127, ARID3A, COL3A1, CCN2, HYDIN

Column: 41467_2021_23320_MOESM2_ESM.xlsx-XF_H1-EPS-Unnamed_8
Caption: at comparable levels between xeno-free and feeder-cultured hEPS cells (Fig. 2e and Supplementary Data **1**)  Supplementary Data 1
Genes (222): DDIT4, CCDC126, NUP93, LRRC7, OSTM1, ZDHHC11B, ITGBL1, NELL2, SLC2A10, ZDHHC11, MBD3L3, ZNF808, HNRNPH3, COL5A2, ARV1, OCLN, SCFD2, FSTL1, KMT2C, DTNB, LTBP1, PRLR, AOX1, CD151, CD48, CNGB1, KLHL32, WDPCP, TSPEAR, PYGB, RBFOX2, SERPINE1, ITPK1, CAV1, PRAMEF4, TIAM2, DEFB104B, OXR1, ADAM12, MAN1B1, MAD1L1, KIF13B, CLU, ATF2, SMPD3, NBPF1, MAP2K3, CUX1, RPL35A, RAB5B, YPEL1, LHFPL3, GLI2, LOX, GAS6, TBC1D16, CES1, RALGPS1, RARB, DNAJC3, GPX4, FER1L6, AEBP1, PCOLCE2, CSPG4, FLG2, C8orf34, CEL, PRKN, TMIE, FN1, GPR161, RPS14, PTPRD, SND1, TKT, ROBO2, NTN4, AUP1, CALR, GSN, LMNA, FRY, CCN2, SERPINE2, SHLD2, CD63, MYL6, VIM, PTPRG, ERI3, CAGE1, C1R, PTK2B, PHF14, PDPR, COLQ, SNAP29, TMBIM6, GABRA2, C1orf141, ARB2A, POLR2C, SDK2, UBA52, GMEB2, THEMIS2, NRG3, ZYG11B, IFI27L2, XNDC1N, HYDIN, FAM185A, GPI, COL6A3, SPRN, PDE4DIP, BOD1, TRIM36, KCND2, NOTCH2, LINC02798, NUCB1, TBX20, XAB2, TPM2, GNA12, SIGLEC7, EPHA6, BAIAP2, KCNIP4, TRHDE, SPMIP2, SLC9A9, ANKRD36, TENM2, CNOT4, PRIM2, RPL18, RALGAPB, ENO1, ABCC8, MSI2, NAV3, ZNF717, FBXO40, CSNK1A1L, FOXN4, GTF2A1, NFIA, SLC35A3, CFAP298, SGMS1, BMP8A, SERPINB1, CIZ1, GRK3, CAMTA1, SRGAP2B, ZNF100, CCDC127, IFITM3, ARPC1B, OXCT2, AK9, SLC25A21, SMOC1, CR1L, RPL8, HDLBP, NBEAL1, AUTS2, CDH4, IGFBP4, PAMR1, ERVW-1, ABCB5, CCN1, P4HB, COL1A1, CLCN1, MAP3K13, STRC, OR2T7, SH3BGRL3, ZNG1A, HLA-DRB1, FANK1, TNC, KLKB1, LILRA6, ANPEP, CNN2, TTC34, RPH3AL, FKBP10, COL3A1, SEC24B, CGB7, ZNF264, MIER2, SNTG1, ARID3A, OCA2, SMARCC1, THSD7B, PSME4, CTNNA2, COL1A2, NUDCD3, MCF2L2, TOX2, SCMH1, KCNJ12, ADGRB3, METTL4, LRSAM1, KDM3B, CATSPER3, CEP350, NDUFS8, ARHGEF3
